Paper: PMC11041397
Gene lists read by software from the paper's tables and supplementary files (Rummagene). Names were converted to human gene symbols, whatever the organism studied; row order is not kept.

Column: Datasheet1.pdf-12-S43
Genes (13): FAU, HTR1E, RPS18, RPS19, RPS20, RPS21, RPS23, RPS24, RPS25, RPS26, RPS27, RPS28, RPS29
